Source: Rummagene, which extracts columns of genes from supplementary tables. Genes are given as human symbols even where the study used another organism, and not in the table's order.

Genes (25): ACACB, ACAD8, ACADL, ACADM, ACADS, ACADVL, ALDH9A1, BBOX1, CPT1A, CPT1B, CPT1C, CPT2, CRAT, CROT, HADHA, IFT81, SHMT1, SHMT2, SLC16A9, SLC22A16, SLC22A4, SLC22A5, SLC25A20, SLC25A29, TMLHE
Column: ijms-25-03589.nxml-Table_2-Enzymes_Related_to_Carnitine_Metabolism

Paper: PMC11011910
